Paper: PMC12143506
Gene lists read by software from the paper's tables and supplementary files (Rummagene). Names were converted to human gene symbols, whatever the organism studied; row order is not kept.

Column: pone.0325535.s010.xlsx-Fig_1-Unnamed_2
Genes (5): ANKRD1, CCN2, CCN1, YAP1, FAT1

Column: pone.0325535.s010.xlsx-S4Fig-Unnamed_2
Genes (5): CCN2, CCN1, MIB2, YAP1, ANKRD1
